Source: Rummagene, which extracts columns of genes from supplementary tables. Genes are given as human symbols even where the study used another organism, and not in the table's order.

Genes (1229): KCTD2, MOB3A, ZHX2, ATOSB, BRD3, DGKZ, ABCC3, DIS3, NDUFB9, PLEKHM1, PTPN23, FCHO1, ATP1B2, ATG9A, ARMC6, ATP2A3, MAN2A2, GSN, NAA25, TBC1D10B, SOX12, USP21, NDST1, GTPBP2, DNAH10, SYNM, FAM216A, DGKE, USP48, LEO1, TNRC18, CERS4, KCNAB2, KMT2D, FARP2, CLPTM1, SPATA1, TNIP2, FRS2, KLF6, SLC10A3, TOE1, CHD3, IFT80, PLXNA2, CSF1, IGF1R, MAP2K5, IL27RA, ZBED4, SEMA7A, DNM1, ATF6B, AFAP1, LEMD2, MAN2B1, SP140L, RNF166, ZBED8L, GJA4, PIM1, PPP1R3B, TSR2, ANKRD36C, ANKRD33B, DMTN, HSPBAP1, SQSTM1, ATP6V0B, EVI5L, SEPHS2, SCLT1, BAG2, IL7, PXDC1, RMND5B, SGSM3, BLTP3A, ICAM5, CC2D1B, GGT1, MRPS35, PKN1, CRK, AK9, CEP290, ZEB1, CCDC126, SUFU, FAM133B, DUSP12, RAB11FIP3, CCDC125, CCDC85B, GRK6, VWF, PTPN1, LRFN1, EMILIN1, PRKCI, ZBTB45, RARA, POLL, PCYT2, ATG16L1, PKN2, PPP6R1, CCT4, SDF2, UBAP2, CYS1, ZNF277, GP5, RHOT1, C1orf198, CLASP2, KCNQ4, BRIX1, TRIM62, KIAA2013, GAB2, MGAT4B, DYRK1B, MAP7D3, ZMYM1, LACTB2, ENAH, XAB2, FANCL, FOXC1, SLC38A12, TSPAN9, FBXO22, CSTF3, MAN1A2, DDX21, ABLIM1, NXN, TRMT10C, CCDC66, NFE2L1, SLC7A5, SCAPER, RABL6, XRCC4, RSRC1, BBC3, BRD9, PI4KA, ZNF134, ANKRD9, ACADVL, SLC39A3, NIT2, CCAR1, CLSPN, GANAB, ORC5, CENPC, GTF3C5, SIRT3, UBE2Z, SAMD1, MRPL41, IDH2, POLG, C19orf25, FLNA, SPSB1, KIFC3, SLC35E2B, MADD, LRRC8A, SPECC1L, FAM110B, COMMD10, RALGDS, ANKRD36B, TJP2, SMARCA5, EED, MIB2, ITGAL, CIC, IL10RA, VAT1, CMTM4, TJAP1, KHSRP, TPST2, MSL1, MAP7D1, FHOD1, SH3PXD2A, TMEM39B, TFCP2, SANBR, PIAS4, SUN2, FUZ, PPP1R12C, ADNP2, LAT, ZNF689, TECPR2, CENPK, CDC40, AFG3L2, NARS2, ACSL3, FH, MED20, ARF6, MOSPD3, MBD6, MLXIP, DUSP7, HIF1AN, FLYWCH1, CREB3, WDR20, RTN1, PRIM1, CPOX, AKAP8L, ORAI3, SPAG5, CCDC88C, RAB1B, CCDC90B, MYLIP, MAPKAPK5, SHROOM4, RIC8A, APMAP, PDPK1, MTIF2, PDE7A, ADAR, UBA1, FURIN, IRGQ, IRS1, KIF11, GCKR, FRMD8, PLEKHG3, ATP7B, KIF1C, PPP1R26, FAM131A, IER2, RNF41, CWC27, CYP11A1, CIMAP1A, ITPRIP, MAP4K3, CKB, PCIF1, CLK1, BLCAP, SLC16A5, MAP1A, CPXM2, ZNF358, FKBP3, BAMBI, PACS2, RCBTB2, SKI, NRIP1, CNTROB, PEAR1, HIVEP2, GOLGA2, GP6, PIPOX, SETDB2, PSMD2, CHD1, FAF1, QSOX1, ESAM, NISCH, HGS, EIF4G1, BAHD1, EML3, TFDP2, CDKN3, MAZ, RAP1GAP2, SMIM13, NUFIP1, STK39, STRN3, TTPAL, LIMD1, TBC1D9, CTDSP1, UBA7, GOSR1, SIRPA, VHL, EVI5, DDX50, HPN, ANKRD13D, DPP7, TFB2M, ZNG1B, HDAC3, TCF20, PLEKHO2, PML, PTPRS, CHST11, INPPL1, AKR1C1, MAGED2, TTL, XRCC1, MAP2K2, ARID1A, FBXW5, DOLPP1, GLE1, HAUS1, PRKD2, FNBP4, SH3BP5L, RSPH9, MAPKAPK3, PLIN3, EEF1D, CNP, INTS12, PPM1H, C19orf47, SFXN1, ATG2A, TST, RUSC1, NUP107, UBR4, XYLT2, RBM6, HSPA4, FCHSD2, TNPO2, PNN, KIAA0513, KIF22, NR2C1, SYVN1, RBM33, PNISR, FAM229A, PINK1, SCYL1, NBPF3, HAUS4, SCAMP4, CLEC2L, LRP10, HDAC5, KIF20B, CSNK1D, TAOK2, ZNF496, MPHOSPH10, GBA2, HECTD4, COQ4, UNC13D, EIF4H, VDAC1, PFKFB3, SON, SUMF2, TOR1A, PTPRF, TBXA2R, KIF3A, CIPC, INF2, ZNF318, LRCH4, PLCB3, AR, PBX2, DCAF15, ANAPC4, PLXNB3, EMC2, NT5M, MT-ATP8, SH2B3, NOA1, GALNT10, KCNJ4, SCAND1, NOPCHAP1, GAS2L1, GMNN, ZNF282, FASTKD1, WDTC1, OR2W3, ARID3A, PIM3, VAMP3, SPHK1, NSMCE4A, SLC4A2, LARP1B, LZTS2, SCAMP3, TLE3, TFE3, WDR41, VASP, KEAP1, WBP1L, PPP1R9B, DEPDC5, ENTREP3, AEBP2, GORASP1, RAVER1, ZNF362, NFATC1, TM7SF2, UBOX5, CLPX, PRRC2A, PURB, ADAMTS6, ARFRP1, NVL, STX16, PITPNB, TLK2, SAMD4B, SPPL2B, CHMP1A, VPS9D1, FAM3A, POLR3G, PPID, FAF2, MGST1, LHFPL2, SLC30A1, PLXNA4, PDZD2, HNRNPUL2, AGPAT3, IRS2, SLC25A11, DOK1, TBC1D17, IFNAR1, FERMT3, C2CD2L, MIEF1, NSF, CBX7, GNA12, COASY, PRMT2IP, C11orf68, ACVR2A, PFKL, SLC6A6, TSPYL1, ZSCAN29, NOTCH1, LY6G6F, RFC1, TRIOBP, DLGAP5, ANKLE2, JAK3, KIF1B, STAB1, NAA35, TSC2, MED25, MACF1, MNAT1, ABHD17A, PHF13, USP16, RANBP10, ABCE1, PDCD5, DIDO1, ECH1, CBL, RBM23, MKNK2, SHC4, CEL, PHGDH, MRPS5, TFAM, UBE2Q2, CPM, STAT6, TAL1, MED16, SH3TC2, AP2A1, BRAP, FSD1L, DDX10, TBCA, ZBTB2, SLTM, ATP2B1, UBXN7, DNAJB1, GNA15, DBF4, ZNFX1, CMTM7, PARL, PHF14, MCM2, CCNYL1, TNS1, KDM6B, PDGFB, C1orf116, CTSB, POFUT4, KLF16, FBXW7, TELO2, TSPAN32, CANT1, ORC2, GJB5, ANKRD52, SHPK, RAB3IP, SIN3B, SNRPD1, CUL5, BRD1, TMEM184B, STARD3NL, SLC25A1, GRN, ARHGAP35, MGRN1, PACS1, FOXO3, SYT11, METTL8, ATXN2, IRAK2, TMEM63A, HSF1, EPN1, FCHO2, ASAP3, ZNF430, CYTH1, MT2A, TSPO, FSIP1, ANXA1, RFFL, CHST8, DCLRE1C, ZNF746, MITD1, RHOT2, KCNA3, GTF3C1, TESK1, GATA1, CDK9, TMEM68, AP1B1, LUC7L3, ZNF76, RPRD1A, ALDH16A1, PIM2, FUNDC1, ALG6, ZNF768, ARID4B, RPGR, CDH23, ESF1, PPP2R1A, ACO1, TIPE1, CAPN1, CTSD, N4BP2L2, ZFYVE19, SMARCD2, RNF168, ERF, TAP1, DTX2, SLA2, CRAT, NDOR1, PHF1, PUS7, CEP70, CTIF, HM13, C5, GID4, PLRG1, BCR, NEURL1B, MAPKAPK2, PIAS2, SMG9, MAPK3, GMPPA, ADCY3, CLIP2, JMJD8, NCKIPSD, CHERP, ZCCHC24, C22orf15, SHC1, DNAJC2, MRPL34, CLDN5, SLC4A7, C11orf21, MAGED1, MRPL35, ITPKB, TBCE, MOAP1, PCSK6, SMAD3, CDC123, SNPH, MTA2, NLRX1, RNF123, SH3GL1, DNM2, ARL13B, CLCN7, CEP68, NFATC2, MAN2C1, BLTP2, ST8SIA5, SF3B2, COG2, ITGA5, NELFB, TEC, DNAH2, ZNF524, CCDC106, NPM1, HEXB, CHADL, EGFL7, ZFTRAF1, STAT5B, NECAB3, UBN1, TEX261, TMEM259, RDH10, BLOC1S4, AOAH, XPNPEP1, COMTD1, JUND, PCGF6, PRCC, RNF44, CHMP6, CAMTA2, DVL3, CNPPD1, DMWD, SIPA1, NRBP2, FADS2, ABTB1, EXOC6B, GKAP1, MIEF2, CNNM4, HNRNPM, ZSWIM8, DDX39B, GOLGA1, TMBIM1, SLC25A45, MOB3C, PIGF, BMAL2, TADA2A, GTF2H3, CAMKMT, TRAPPC12, ACTN4, PAGR1, PPP1R35, GPS1, TMSB15A, KIF14, HCFC1, MAVS, SLC27A4, DCAF13, NUMA1, NLRC3, TECPR1, RASA2, RELL2, MARK2, STARD8, UPF1, FOXJ2, ZNF792, LMTK1, TMEM129, SMC1A, FZR1, GPR108, SEC14L5, CTSZ, SLC35H1, PPIG, SLC48A1, ARFGAP2, ALG8, TNIP1, MEF2D, CDR2L, PTOV1, SCFD1, TRMT13, MRPL47, AGAP2, MFAP1, RASA1, SMIM1, EXOSC3, SBF1, SAXO4, TMEM135, ACAT1, TRIM8, ZNF517, ZNF92, MRPL10, SLC22A17, XPA, EHD3, ATP13A2, FBXO46, MYBL1, PTBP1, TBC1D13, ADRA2A, GTPBP4, PPP4C, ATAD5, TP53INP2, GPAA1, PAOX, PANK4, SHE, SIRT5, ILKAP, KLF13, HSPE1, ZC3H6, ZNF747, TLN1, BMP8B, MPG, CBX6, TMUB1, KPNA5, PLXNB2, NSUN2, TNFRSF14, MIDN, POMGNT2, SSH1, TSPYL4, ZBTB22, TCTA, RBM38, SMYD4, PTGIR, TLR2, PPP1R3D, YKT6, PNKD, PECR, IER5, GIPC3, HDAC6, NEMF, TRIM41, SH2B2, ZMIZ2, ATG4D, DIRAS1, FBRS, PGPEP1, TNK2, SLC7A1, ZNF385A, C8orf82, LRPPRC, ITGB5, RHOC, FRA10AC1, UFL1, DOK2, KLHL36, GGH, TMCC2, MAP3K11, SRF, EDC4, SLC15A4, RUFY2, ABHD12, METTL5, COMMD5, MYO1C, EHBP1L1, ATP1A1, SEC62, AXIN1, RAB34, CPNE5, RCAN3, MORN2, ARHGAP15, TYMP, NHERF1, ERLIN1, PTCRA, FIP1L1, DGKD, LMNA, SLAMF6, LGALS3BP, TMCC1, ZMIZ1, ATN1, RGS3, NACC1, PIK3R6, AUNIP, MICALL2, ADK, GNAZ, ZCCHC10, ABCB7, MTHFR, MAFG, GATA2, TFPT, INTS5, SBDS, GTPBP1, DNAJC3, SNX9, E2F1, RHOBTB3, BAG6, PLD3, IL6R, RNPEPL1, NUDT22, LYPLA2, LRPAP1, CSPP1, DAG1, PLEKHO1, KANK2, EPOR, SP1, TSTD3P, ZNF213, MAGOH, ZC3H13, IP6K1, PTK7, EHD1, MON1B, LRCH3, SRC, NME9, NOS1AP, ZNF585B, DGKQ, PITPNM1, SLC7A6OS, FAM78A, GPATCH1, DIP2A, L3MBTL1, AHI1, DAP3, SPRY3, MORC3, WDR43, SVIL, BCOR, RILP, POGK, PNPLA2, SEC16A, BAZ2A, LZTR1, WASF2, NRDE2, SNRNP48, MLEC, AURKAIP1, CBR1, EDEM2, KCND3, DOK3, CCNB1, ST3GAL1, HEXIM2, CHKA, CBX4, UBASH3A, CES2, RGP1, EPB41L2, DEAF1, SLC4A1AP, MAPK8, NUDCD3, CHPF2, GUSB, SPTB, STIM1, SUV39H1, CSF2RB, PPT2, FOXN3, LAMB2, LMAN2, MYO18A, SNRPB, IRF2BPL, GIT1, CHST2, ANKRD54, SDAD1, TRANK1, TICAM1, SIPA1L1, METAP2, VDR, ASMTL, MRPL28, RPP30, SCAI, STK35, ZNF219, KCNK6, SURF4, RSL1D1, SKA3, FBRSL1, ZNF254, MBD1, RNF40, PLCD3, LPIN2, ATXN7L3, ARL14EP, F2RL3, TBK1, ANAPC2, LYRM7, FES, RNF214, APBA3, LAMC1, GNB2, RANGAP1, PUF60, DNAJC14, ZBTB4, RCC2, CARS2, ABCD1, RFNG, PROSER2, TNFRSF21, AURKA, RECQL5, CNTLN, PJA1, MBD3, NBEAL2, KSR1, DAPK3, NFKB1, ZNF646, CTBP1, DSTYK, ARID3B, EIF3J, CYB561D1, NEURL3, PHF2, CENPP, FBXO40, PCBD2, TSPAN18, SLX4IP, ICMT, NEK1, CYTH3, RNF208, SPIDR, TRIM56, RET, CLNS1A, EFNB1, ITGA2B, TAPBP, GUCD1, ORAI2, TNRC6C, TOR4A, ENTPD6, SIK2, ZNF275, SASS6, TIMMDC1, KHDRBS2, GNG7, GLS, AMPD2, SMPD1, SLC39A13, ATAD2, PSMG3, KDM3B, ZCRB1, TECTA, PPP1R15B, CHD4, ZNF737, GRK5, EPHX1, CDKN1A, SMARCC1, SEC24C, RBM15B, SAP30, TES, GIPC1, BICD2, CWF19L2, NCK2, FKBP8, FOXO1, LYL1, C6orf47, FRAT1, USP45, TWF2, EIF5B, HMMR, RAB4B, IRF2BP2, OTUD1, TNXB, RAB35, CCM2, AKNA, TRNT1, OLA1, SLC45A3, IFT74, DENND1A, EMC10, ST3GAL4, PDZD4, ARRB1, ARMC5, POLE2, ARHGAP4, FYCO1, PSKH1, CSK, CABIN1, FBXO4, ATG3, OXLD1, MAP1S, RANBP17, PLEKHM2, MED26, BAP1, RAP2B, ANP32E, CHST12, VPS37B, BRCA2, DROSHA, CLPTM1L, YDJC, ABHD4, PSMB3, WNT11, AQP10, UBE2M, ZBTB7A, CCDC7, UQCC1, GTF3C4, GCC1, LMO2, CCT3, MIOS, MSRB1, TAPBPL, PNPLA6, UBAC1, AKT1, VPS37C, SUZ12, INTS1, BTBD2, DYRK2, CDC34, TATDN1, P2RX1, KLHL35, BAX, TBC1D20, SCAMP2, CCDC175, ARID5A, KATNB1, MYO19, RTCB, DIAPH2, THRA, CTDSP2, SLX4, ENG, SNX21, PDE12, PARD6G, EEF2, NAA16, CMC1, ZNF598, UGGT2, WDR6, SYK, AKAP7, AIP, PIEZO1, SGTA, RENBP, PHC3, CSRNP2, TTYH3, TMEM160, KIF26B, ULK1, PIK3R3, ELK1, DGCR2, ZRSR2, BLOC1S3, STK11, NRROS, DNAJC11, ARSA, UBE2O, RIC8B, PRRT3, TOP2A, ZNF44, USP19, COL6A3, TSC22D4, TCERG1, ZBTB7B, LDLRAP1, PARN, MINK1, AGGF1, ARAP1, CENPT, PTCD3, MPRIP, DUSP3, FAM13B, PITPNM2, NME7, PPP1R3F, ARHGAP1, NFKBIB, DHDDS, IDH3G
Column: jth15534-sup-0002-TabS1-S9.xlsx-S_Table_8_R1-Supplemental_Table_9_Reticulated_Platelet_RNASEQ_versus_DESEQ_COVID-19_versus_Controls; jth15534-sup-0002-TabS1-S9.xlsx-S_Table_8_R1-Unnamed_1

Genes (1225): MYBL1, DMTN, ATP1A1, RNPEPL1, CDKN3, SF3B2, POLL, TATDN1, RABL6, NT5M, TECTA, CHD3, RASA2, PIAS2, PKN1, NUP107, NRDE2, MRPL41, CMTM7, RGP1, PPM1H, DEAF1, KIF11, SLC39A13, PRKD2, IL10RA, SH2B3, ACTN4, ABCC3, CWC27, DNAJC3, XAB2, SASS6, EMILIN1, DIAPH2, SLC39A3, SEC14L5, MTIF2, EDC4, ADNP2, JAK3, AIP, ASMTL, CHADL, DIRAS1, MIOS, LDLRAP1, WDR43, NOP58, MGAT4B, TSTD3P, C1orf116, FBXO40, PTPN23, LYPLA2, PIGF, CHST2, DROSHA, PNISR, TNRC6C, MOB3C, NPM1, PLEKHM2, PURB, SCFD1, DIDO1, LRFN1, CAMKMT, ATP1B2, RTCB, LRCH4, CENPC, PML, MAP4K3, CYTH1, BRD1, QSOX1, ZNF275, RCBTB2, PIPOX, KCNQ4, C6orf47, PRCC, UBAC1, CDK9, HDAC3, PRRC2A, GOLGA1, GORASP1, OXLD1, YDJC, PHGDH, GPS1, MAZ, SDF2, DOK3, ZNF134, TPST2, ABCD1, CPOX, FZR1, SPATA1, UQCC1, TFB2M, MED20, CSPP1, RECQL5, CLCN7, RSL1D1, PTK7, FRA10AC1, TSC2, PPP1R26, AKR1C1, CHERP, VHL, ANKRD36B, TRAPPC12, LAMB2, CLIP2, AEBP2, SMARCD2, MAP3K11, TNPO2, CBX6, DMWD, CYTH3, P2RX1, KIF1B, UPF1, RFC1, GAS2L1, AXIN1, TRIOBP, KIAA0513, ZMYM1, FOXC1, BAX, LMTK1, SLC7A1, CENPP, KPNA5, CLDN5, FBXO22, CNNM4, GPATCH1, SCAMP3, BRAP, LGALS3BP, DAPK3, NAA16, IFT80, SHROOM4, TLE3, ARSA, ZNF496, ZNF254, CSK, CIC, ZNF76, CTDSP2, APMAP, NLRC3, ADAMTS6, VDR, MSRB1, MPRIP, CCNB1, BAG6, TAOK2, DENND1A, ZNF358, ATAD2, RGS3, DUSP12, ITGB5, FCHO2, RPP30, TLK2, HPN, SFXN1, SEC24C, SPTB, RMND5B, TTYH3, AFG3L2, MED16, CNPPD1, GLE1, COASY, LAT, FAM13B, ITGA2B, TSPAN9, C19orf47, WDR20, RHOT1, HEXIM2, CSNK1D, NCKIPSD, CERS4, ENTPD6, CHST11, CCDC66, SAMD1, RSRC1, HSPBAP1, FUZ, RANGAP1, PHF1, LRCH3, SLC4A1AP, CIPC, KLHL36, FBXW7, ZFTRAF1, ABHD17A, KHDRBS2, CLPTM1, CNTLN, LYRM7, PXDC1, XRCC1, PI4KA, ARMC6, TBCE, XYLT2, NRBP2, HECTD4, CCDC7, ZNF746, MAPKAPK2, UBA7, ZMIZ2, MAP2K5, MPG, SNRPB, RUFY2, LRPPRC, MIEF1, ATN1, CENPT, TSPYL4, BLCAP, DDX21, TFPT, NHERF1, MEF2D, STARD8, PTGIR, CCDC90B, L3MBTL1, MAP1A, STK39, TFDP2, EIF5B, MADD, OR2W3, PITPNM1, SHC4, PTCRA, E2F1, CAPN1, EHBP1L1, CLEC2L, FBXO46, ERLIN1, TAL1, KMT2D, ITGAL, PLXNB2, VPS9D1, ZCCHC10, PDZD4, ERF, MAN2A2, TMEM135, ZBTB7A, PACS1, SPPL2B, MAP7D1, IRAK2, PJA1, FAM131A, MORN2, NOA1, LIMD1, STARD3NL, PIEZO1, MIB2, MRPS35, IP6K1, SKI, FERMT3, NBEAL2, ARID1A, PLXNB3, SCAPER, AQP10, VWF, BLTP3A, BRIX1, NSUN2, CCDC175, PIM3, TRMT10C, ABTB1, PTCD3, SPIDR, CYP11A1, MAN1A2, KIF22, RBM38, NFKBIB, ZFYVE19, GLS, MT2A, ANP32E, PLD3, SOX12, ESAM, AURKA, EPHX1, CDR2L, NAA35, MTA2, C22orf15, TBC1D10B, ARID4B, GTPBP4, PPP1R35, IRS1, ZC3H6, ENTREP3, TNIP1, EPB41L2, UBA1, BBC3, IRGQ, DNAJC14, CSRNP2, GTF3C1, NAA25, HIF1AN, F2RL3, NVL, INTS5, CLSPN, DCAF15, CAMTA2, MNAT1, ESF1, GOLGA2, SNX21, PTPRF, SNX9, ATP2B1, CARS2, KSR1, HAUS4, ZSCAN29, FBRS, CCDC88C, NFATC2, BCR, TMEM39B, CLK1, MAGED1, ARID5A, FAM110B, RAB1B, SMIM1, PKN2, MON1B, SP140L, USP45, RBM15B, IRF2BPL, ABLIM1, CLNS1A, SLC6A6, DNAI4, ZC3H13, RUSC1, FARP2, MARK2, SPSB1, TBC1D9, DBF4, SLC16A5, PPP1R12C, TMCC1, DNAJB1, PPP1R15B, VPS37C, PSMB3, FSD1L, SMARCA5, TSR2, ITPKB, SH3GL1, TSPAN18, GJB5, GCKR, GMPPA, TCF20, ANXA1, GNAZ, LMO2, SAP30, BRD3, FADS2, CREB3, RAB4B, PARN, ZNF92, CSTF3, ZBTB22, TNFRSF21, FOXJ2, CHST12, RANBP10, CDH23, ZBTB4, SIPA1, NFE2L1, FAM78A, PPP4C, ACSS2, NEURL1B, HIVEP2, FLNA, TSC22D4, C1orf198, TMUB1, POGK, UFL1, ADAR, MT-ATP8, CEP290, MINK1, RAP1GAP2, NSMCE4A, TMSB15A, SLX4IP, CCT4, MRPL35, SEMA7A, FCHO1, RTN1, RNF40, MPHOSPH10, GAB2, NELFB, NARS2, PPP1R3B, EEF1D, SUV39H1, BLOC1S3, EXOC6B, AKNA, TRIM8, LHFPL2, KCNAB2, BLTP2, IRS2, ALDH16A1, PSMG3, TBK1, ZNF219, DIS3, ACADVL, MAP7D3, SMC1A, ZNF768, CNP, ATG9A, DVL3, NRROS, SNPH, LARP1B, ULK1, GPAA1, SPRY3, JUND, KIF20B, WDR41, GIPC1, TMEM259, ZNF747, TECPR1, PAGR1, ZNF585B, PCYT2, PIK3R6, TP53INP2, MAPKAPK3, PECR, TNS1, DNAH2, SVIL, TRMT13, FRAT1, PTPRS, MYO1C, FANCL, NDST1, SCAMP2, MAGED2, MBD3, AOAH, RARA, DOLPP1, GRK5, TTPAL, PIM1, IER5, MIDN, MSL1, TJAP1, SMIM13, MITD1, TELO2, SRC, N4BP2L2, DLGAP5, SLC10A3, ZNF524, APBA3, PROSER2, LRPAP1, CUL5, CABIN1, GUCD1, PLEKHO1, NISCH, HSF1, C5, PCCA, CCDC106, ZBTB7B, ADRA2A, CCT3, UNC13D, CHMP6, UBE2Z, SLC27A4, TCERG1, DGKD, EED, NME9, PRRT3, AR, CC2D1B, RNF166, RAP2B, PPP1R3F, GIPC3, FRS2, TMEM63A, TEC, DUSP3, CCDC85B, RIC8A, SLC25A11, NDUFB9, ARF6, ZBED8L, CCDC126, SLC48A1, IDH3G, HCFC1, PDE12, BCOR, PNPLA2, GKAP1, AGAP2, LPIN2, STAB1, TBC1D13, KCND3, BICD2, UBN1, FRMD8, RAVER1, VPS37B, KCNK6, KATNB1, XPNPEP1, GMNN, RCC2, SUZ12, FOXN3, HM13, EIF3J, SDAD1, LACTB2, ARMC5, CANT1, TBC1D17, AURKAIP1, DCLRE1C, TNK2, CENPK, IFNAR1, PDCD5, CWF19L2, POFUT4, TTL, MAVS, TBCA, USP21, DDX10, ZNF430, MBD6, LMNA, PEAR1, RBM6, GJA4, TMEM160, MGRN1, MRPS5, FIP1L1, PHF14, RAB35, MCM2, PCSK6, MOSPD2, ZNF362, ARHGAP15, ARID3A, FOXO3, CBR1, PDPK1, DDX50, KLF13, NUDT22, LMAN2, ABHD12, CTBP1, WASF2, DTX2, C2CD2L, SLC35H1, COMTD1, KIF1C, ANKRD36C, MAGOH, RANBP17, INF2, PPP1R3D, DGCR2, SCAI, TM7SF2, HEXB, TOR1A, TES, TRIM41, SHC1, XPA, AP2A1, NOTCH1, AKAP8L, ORAI3, SGTA, VAT1, UBE2O, SLC35E2B, ANKRD13D, PHF13, GTF3C5, FNBP4, WDTC1, ZCCHC24, TSPAN32, SPHK1, PARD6G, NDOR1, HSPE1, STX16, TNRC18, SHE, RELL2, SLA2, FCHSD2, ARHGAP1, TIMMDC1, DAG1, PFKL, DIP2A, EVI5, CDC40, MFAP1, RENBP, PPT2, TICAM1, DNAH10, CLPTM1L, JMJD8, BAP1, SEC16A, IL7, PRIM1, DGKZ, PPP2R1A, TRNT1, ZSWIM8, NXN, POLR3G, SH2B2, TLR2, OTUD1, GATA2, DOK1, TADA2A, SLC38A12, BAMBI, ZNF282, DCAF13, ABCB7, USP19, MOAP1, DYRK2, PRKCI, BTBD2, RFFL, MAFG, GTF2H3, NCK2, ENAH, SLC7A6OS, BAHD1, ZNF44, CPXM2, ATP2A3, AK9, TESK1, AHI1, ZNF385A, FKBP8, VASP, SUFU, SIRT5, PLEKHO2, NEURL3, RPRD1A, CLPX, SLAMF6, FASTKD1, TAPBPL, HNRNPM, CBX4, RBM33, LUC7L3, ITGA5, TOE1, PNKD, SLC22A17, TBXA2R, AKT1, LZTS2, CHST8, ACO1, MYO19, PLXNA2, MIEF2, RFNG, FAM3A, RHOC, CRK, ITPRIP, MORC3, CCDC125, SPAG5, ANKRD9, PLEKHG3, RNF214, RASA1, METTL8, PIAS4, UBXN7, RCAN3, RAB34, PGPEP1, CTSZ, DEPDC5, SYVN1, RIC8B, ARL13B, AKAP7, MTHFR, ANAPC4, ATG4D, ZCRB1, ARL14EP, RPGR, ZNF646, CCM2, INPPL1, TLN1, SLC4A2, HGS, ANKRD33B, SAMD4B, TMEM184B, ATF6B, RAB11FIP3, LRRC8A, ABCE1, FYCO1, SSH1, COMMD5, CPNE5, CES2, TMEM129, BLOC1S4, CYB561D1, POLG, PSKH1, MYO18A, IGF1R, THRA, CMC1, MLXIP, TRIM56, TRIM62, CTIF, EMC2, PAOX, RDH10, ZNF213, IFT74, DNM1, DOK2, ELK1, C11orf68, ATXN7L3, ZNF517, MAN2B1, CEL, PLEKHM1, RNF44, PITPNM2, TMEM68, LEO1, DNAJC2, SAXO4, UBE2Q2, KIFC3, NOS1AP, KIF26B, SP1, UBOX5, NUMA1, DPP7, ATXN2, PLXNA4, TYMP, STAT6, EHD3, CDC123, CIMAP1A, CYS1, SLC45A3, MED25, YKT6, SNRPD1, RNF41, SUN2, ATP6V0B, EVI5L, USP48, CHD4, RHOT2, COG2, SYNM, SHPK, SH3PXD2A, NLRX1, PNN, EML3, DDX39B, TNIP2, SLC4A7, BAG2, AGGF1, NRIP1, DNM2, SIN3B, KLHL35, TFAM, STIM1, SEPHS2, LEMD2, NFKB1, SLC25A45, SLC15A4, TMBIM1, ZNFX1, KANK2, ICMT, ZNG1B, GTPBP2, GTF3C4, BRCA2, AMPD2, KIAA2013, MAP1S, CBL, PANK4, ANKRD52, DAP3, ARHGAP4, UBE2M, TOR4A, UGGT2, GNA12, TOP2A, ZBTB45, MBD1, PHF2, FBRSL1, RBM23, EPOR, SYT11, NEMF, TIPE1, COQ4, GID4, EGFL7, FAF2, SCAND1, FSIP1, FOXO1, ST3GAL4, SEC62, GUSB, LY6G6F, CHD1, SMAD3, ATP13A2, BMP8B, ENG, GTPBP1, CNTROB, CCNYL1, FUNDC1, PIK3R3, MOB3A, PLCB3, RILP, ARFGAP2, SCAMP4, ABHD4, SNRNP48, CHMP1A, AP1B1, EIF4G1, RNF168, UBR4, HSPA4, PLIN3, ARFRP1, TSPYL1, PPP6R1, MYLIP, PINK1, KDM6B, LYL1, FES, CRAT, CHPF2, ADCY3, PNPLA6, KCNA3, NR2C1, DGKE, KLF6, NME7, SURF4, SBF1, PCIF1, ANAPC2, UBAP2, IER2, EMC10, STK35, DSTYK, TSPO, AGPAT3, SMYD4, KDM3B, SLC25A1, CHKA, ORC2, BRD9, C11orf21, MKNK2, SLC7A5, ZHX2, VDAC1, TECPR2, HAUS1, SKA3, GNB2, ACVR2A, WBP1L, HNRNPUL2, SLTM, FAM133B, NUDCD3, SMG9, KLF16, SLC30A1, MAPKAPK5, IRF2BP2, OLA1, MAP2K2, TNXB, GALNT10, C19orf25, NOPCHAP1, TAPBP, SCYL1, ACSL3, NEK1, GRK6, CTSD, RSPH9, TST, IDH2, PBX2, NFATC1, ARRB1, ZEB1, STRN3, MOSPD3, AUNIP, ANKRD54, HDAC5, CTSB, PDGFB, INTS12, GSN, ATG2A, CEP68, XRCC4, COMMD10, CDC34, ZNF792, ZRSR2, TJP2, TAP1, PPID, POMGNT2, RAB3IP, SON, FAF1, PSMD2, SMARCC1, EFNB1, NUFIP1, GOSR1, ATOSB, RNF123, MAPK8, RALGDS, FKBP3, CMTM4, LZTR1, KIF14, ATAD5, ORC5, SH3TC2, AFAP1, FAM216A, CSF2RB, SIRT3, TWF2, TNFRSF14, GNG7, PIM2, GP5, ATG3, PLCD3, ST3GAL1, MICALL2, FH, KEAP1, TMCC2, PTPN1, IL27RA, MRPL47, FHOD1, TEX261, FLYWCH1, ILKAP, POLE2, MACF1, SIPA1L1, KIF3A, RNF208, CCAR1, EEF2, GATA1, DGKQ, COL6A3, INTS1, PCBD2, SGSM3, PHC3, PLRG1, TFE3, ZNF318, GNA15, CKB, UBASH3A, STAT5B, HMMR, MAPK3, ALG6, PDE7A, TFCP2, FBXW5, KHSRP, PUF60, TBC1D20, C8orf82, CDKN1A, BAZ2A, TRANK1, GPR108, ATG16L1, MAN2C1, ACAT1, HDAC6, ASAP3, GCC1, PITPNB, VAMP3, GGH, ADK, METTL5, EPN1, SETDB2, ZBED4, ALG8, ICAM5, PACS2, CEP70, PUS7, MRPL34, ORAI2, IL6R, GBA2, SMPD1, ARID3B, PPIG, NIT2, ARHGAP35, SBDS, CPM, ECH1, GP6, SIRPA, RET, SH3BP5L, SRF, GGT1, SUMF2, ZNF277, CTDSP1, FURIN, MRPL10, STK11, ZBTB2, ANKLE2, SCLT1, PRMT2IP, FAM229A, GIT1, SIK2, EHD1, EDEM2, PTBP1, NBPF3, MRPL28, GANAB, LAMC1, MLEC, CLASP2, EIF4H, NSF, MGST1, DUSP7, TCTA, MED26, PDZD2, EXOSC3, ARAP1, DYRK1B, BMAL2, ZMIZ1, PCGF6, CBX7, WNT11, GRN, SYK, RHOBTB3, PTOV1, FBXO4, USP16, KCTD2, ZNF689, SPECC1L, NECAB3, ZNF598, NACC1, CSF1, WDR6, LRP10, ZNF737, SLX4, PPP1R9B, SQSTM1
Column: jth15534-sup-0002-TabS1-S9.xlsx-S_Table_9_R1-Supplemental_Table_10_Reticulated_Platelet_RNASEQ_versus_DESEQ_COVID-19_Died_versus_Controls; jth15534-sup-0002-TabS1-S9.xlsx-S_Table_9_R1-Unnamed_1

Paper: PMC8646651
